Paper: PMC8617305
Gene lists read by software from the paper's tables and supplementary files (Rummagene). Names were converted to human gene symbols, whatever the organism studied; row order is not kept.

Column: 41467_2021_27223_MOESM9_ESM.xlsx-Sheet1-Unnamed_7; 41467_2021_27223_MOESM8_ESM.xlsx-Sheet1-Unnamed_7
Caption: number status and TL ratio (two-sided Mann–Whitney U test, Q < 0.05; Supplementary Data **6**)  Supplementary Data 6
Genes (1823): ELF1, TDRP, MARCHF5, ZFHX3, POU5F2, EEPD1, CDCA7L, ARK2C, LETM1, MRAS, EIF3H, LTO1, OSBPL3, CENPW, WDR7, ABR, SERPINF1, HLTF, PRDM5, ERBB2, ACTA2, SRP19, ANKRD30B, COL19A1, ZNF521, PTPRZ1, HSD17B4, ST18, RCVRN, CLEC12A, ST7, AUTS2, CDH11, YES1, SIDT1, FSTL1, LPL, PCDH8, INO80C, MTREX, CH25H, TAT, LIME1, PKIB, OLFM1, DOCK4, TP53, L3MBTL4, CTTNBP2, PEX5L, WRAP53, LMBRD1, SOST, CTAGE1, MPRIP, CNTNAP5, DTX2, MAF, ITGAE, BIN1, EHMT1, SLCO4C1, TSHZ1, RAB11FIP1, RBMS3, C10orf53, SYPL1, CCDC93, GDF6, VAMP2, CLXN, CBY2, ERBIN, ATR, EIF4EBP1, DNAJC5B, TP73, CDK11B, RBFOX3, NECTIN3, CDH8, NTSR1, LIPK, IPO11, NUGGC, USP10, ZW10, ZCCHC14, PDE6C, TLE5, SDK1, DNAJC5, IGSF11, GFRA2, POMK, SLC19A1, DNMT1, ITPRID1, RPTOR, POSTN, CCNJ, SLC14A2, LAMB4, ZNF532, SMPD3, KCNMA1, MYLK, RHOBTB1, CGGBP1, NRF1, C8orf82, NAT1, LMO7, FGL1, BRF2, NOL4, VIPR2, TRIM16, TOMM7, RET, KLHL14, CRHR1, VEPH1, P3H2, DPPA4, TSPAN9, MCU, POLQ, IQCB1, ICAM1, AHR, PODXL, ERG28, CRH, A2ML1, INPP5A, CARM1, MTUS1, CFAP52, HPSE2, TMEM177, PRKG1, ADGRA1, MYO16, CTRB2, PIK3CA, EIF3E, PEBP4, SLC6A2, CNIH3, PHLPP2, PGBD5, SLCO1C1, SRGAP3, GRM7, CAPN15, RAI1, TRH, CSGALNACT1, CD9, PEX2, WASL, NUP93, PARP14, AMZ1, GET1, ETNK1, RNF217, EGLN1, EPHA3, MPPE1, TNK2, KLRG1, COL8A1, DDX47, CACNB4, UTS2B, PTPRN2, TPSD1, FER, CBARP, TSC2, NEUROD2, SEC63, PLA1A, FHOD3, NOC4L, PRRX2, OCLN, PCNX2, CFDP1, PRMT7, TRIM59, NALF1, ALDH18A1, GRM8, VPS50, TRUB1, JAZF1, GATA4, NXPH1, CD226, COBL, DGKI, SREK1, OR5AC2, ING5, SGCZ, JMY, NDUFAF4, TMTC1, SEMA3C, SIM1, PIK3AP1, FST, HTR5A, LRP12, ERCC6, LRATD2, JAKMIP3, HS3ST3A1, RIT2, CCNL1, FBXO31, CDK4, TOR4A, GRIN2B, FRY, CDC27, KRT38, ATP2B2, NXPE2, ITPR1, PRDM1, MFSD1, MB21D2, KRAS, LAMA1, DDX51, TRIM42, DNM2, CNNM2, CPQ, HIGD1B, ZMAT3, LETM2, KCNV1, WDR49, TLE6, PCM1, EBAG9, NKAIN2, TMEM240, LAMP3, FREM2, ETFRF1, CIMIP2A, GRB7, CRISPLD2, PRKN, FZD1, NAA50, CNNM1, HGSNAT, ADRA1A, ZPBP, PLAT, CNTN3, OTOL1, MEF2C, LSM14B, TYW1, DCLK1, SLITRK6, TXNRD2, MARVELD2, PRKDC, TJP3, C16orf46, ST3GAL2, PPY, CARD11, PPP1R17, ATAD3A, GGPS1, VHL, CNOT4, TOX, ESRRG, SGMS1, PPARA, SLC12A7, ADGRB3, SYBU, FAM3B, TIMM23, BMPR1A, LEPROTL1, ZCCHC24, LCA5L, SMIM1, ARL15, NRG3, LIPM, NVL, GALNTL5, BLVRA, DLC1, TMEM121, MSC, ADAMTS9, MEOX1, RABEP1, BHLHA9, POU3F2, ZHX2, WRN, RIMS1, NSD3, C10orf71, PDIA5, RAPGEF5, PIEZO2, RELN, MED30, ROPN1B, SDR42E1, MMP16, RSBN1L, TMX3, COL5A1, ATP6V1H, CDK1, LRRD1, FZD3, ZBTB11, GSK3B, PLCE1, NOC3L, ECI1, GPR19, LEKR1, TAFA5, E4F1, LAMP1, AZIN1, RBM33, WNT3A, REP15, TSPYL5, DENND2A, CNTN4, UPK3B, MTHFR, LAMA4, CSMD1, ZPLD1, ADCY5, SLIT1, KCNMB3, SFTPA1, BRCA1, BORCS5, RWDD2A, RCBTB2, DHX36, PRPS1L1, TPP2, SLBP, PREX2, CEBPA, CLCN7, LMNTD1, HEY1, PTEN, RERG, CEP170B, PAX2, ZNF516, EIF4E3, ATF7IP, PON1, XXYLT1, CDC14C, KDSR, DHRS12, GPR27, DNAJC15, LMTK1, MBNL2, GJA1, IRF2BP2, SLC7A2, CAST, ZFP1, SHISA6, CDH20, POU5F1B, GNAL, SUGCT, EDEM1, NFATC3, ADAM18, ADAMDEC1, ULK2, PKIA, CBLN2, HDAC9, DERA, GRB10, CDC42BPA, PXDNL, INSIG1, PLS1, TMEM63C, FHIP2A, MGAT5, KCNG2, PIGL, SHC2, HRH3, SHLD2, DHRS7C, C2CD4C, FAM3C, NKX6-2, ICA1, MYOF, GTF2E1, PPIC, CYP7B1, NMD3, RGS20, GNB1, GPER1, ARHGAP31, LMF1, DEPTOR, TMEM71, MOB2, KCNN2, ATG7, RWDD1, DOCK5, LRCOL1, UMPS, ACVR2A, GPATCH1, PKD1, CHD9, CHRNB3, GABRR2, CHRNA6, ASCL2, LAPTM4B, AXIN1, AP3M2, METRNL, TOPBP1, ATP8B1, LOXL4, TP63, FBXO16, THSD7B, CCNL2, BCO1, ANKRD55, LOXHD1, FUT9, POLB, CACNA2D1, ASAH1, EXT1, ZNF469, IFIT1B, GOSR2, DCT, FGFR1, TMPRSS9, ITGBL1, MAN1A1, KCND2, TIMM21, NSF, COL22A1, ZFAND2A, ICAM5, BICC1, CHL1, NFAT5, GRAMD2B, TCF4, GAPT, ROS1, FAXC, PDE6H, CDKN2A, CHLSN, SOX14, CRK, SLF2, IKBKB, PIK3CG, WDFY4, CCNH, ADAM9, NDUFV1, MTA1, MYOCD, SLC7A10, OXR1, MAB21L1, SLC26A7, ZNF654, LHFPL2, PRB1, CRCP, PER1, EGFR, CYRIB, PDGFRL, RPS15, FOXP1, PDE4DIP, HCLS1, COL6A6, DDX18, CELF4, CDHR3, MET, NUP214, SORBS3, CREBL2, PRR4, SPOPL, YTHDC2, AEBP2, TAFA1, ANK1, PNOC, SULF1, MTG2, COLEC12, SMCHD1, MATCAP2, CYP27C1, GNA12, SNCG, POLR3D, ZNF251, TBL1XR1, PRH1, TPD52L1, STMN2, LRRTM3, COMMD10, CHMP1B, WWP1, FGFRL1, LRIT1, RGCC, HGF, TMEM163, OXGR1, ST3GAL1, VDAC2, HRAS, ANLN, ATG5, SORBS1, RGR, TACC3, SHQ1, PDS5B, CDH13, GSTT4, PPP6R2, CACNA1G, SMG6, SLITRK1, TBL3, CAMK4, TMEM168, ZNF77, LRRC47, MAGI2, BRF1, HDAC5, DPP10, SHH, MTCL1, PIK3C2G, COQ6, PRKAR1B, EPHA7, ZAR1L, TTLL5, P2RX2, ATXN10, LCOR, MACROD2, FAM110B, DUSP8, SLC35G2, GPRIN2, MAP3K14, ABL1, AFG1L, MSR1, CYSLTR2, CWC27, IGSF5, REV3L, DNAJC13, RERGL, SERP2, MTMR7, JPH3, FGFR3, SKI, MITF, PPP1R3A, AKAP3, C16orf78, SNX24, KIF13B, NFE2L3, NATD1, IDO1, CYP2C9, ZFAT, CLU, CCND1, EPHX2, BLNK, COL12A1, CDV3, UBXN7, NTF3, GLYR1, PTPRM, ATP1B2, HSPB1, SCAMP1, RAC1, VCL, SENP2, SUCLG2, SSU72, C3orf80, B3GLCT, SLC35G1, PTN, OSBPL2, TDRD3, CCDC25, MLNR, KIF20B, TRIQK, ADAMTS6, LRRC37A2, ZC3H18, ZNF474, TSR3, BACE2, NCOA4, BACH2, DYM, ZNF623, ADARB2, SCARA3, PDE4D, CDH2, IGFBP3, LHFPL3, YWHAE, KLHL32, ENOX1, BTBD2, RAD54B, TMEM129, PROK2, SLC35F1, GOLGB1, TAC1, R3HDM1, NCALD, HTR7, CPNE4, HS3ST6, SLC66A2, SERINC1, PPIF, PSMG1, CEP192, TPSAB1, GTF2I, RB1, COL9A1, DNAAF5, RUNDC3B, GRHL2, CPEB3, AGAP6, FNTA, ADRM1, CETN3, ANKRD31, ATP6V0A1, TMEM107, CYP27B1, VWA8, PLK2, IKZF3, MYL10, ZFPM2, DLGAP1, FBXL17, NRG1, WDR59, SLF1, GPIHBP1, PLPP2, ABCC2, TMEM250, SFRP1, CACNA2D4, IDO2, KLHL1, DEPDC1B, SLC12A3, RBIS, TRIM8, NDFIP2, RTN4RL1, ERG, HS3ST5, PLCB1, ARL4A, PHLDA2, TAF4, CLCN6, THAP1, RYBP, TTK, ITFG1, USP13, USP43, TPK1, ADGRB1, ARHGAP27, HMGN1, CACNA1C, CDH4, MARCHF8, DYNAP, LIMS2, MBL2, DYNC1I1, RBPMS, KAT6B, CAMSAP1, POFUT3, NSMF, RIMKLB, MTDH, SNAI2, RASGEF1A, GXYLT2, ZBTB7A, DGKG, BRK1, CBLN1, RHEB, TAFA4, MINPP1, OS9, SARAF, SLC7A5, CAMK2G, VPS8, TMEM207, KCNAB1, PIMREG, CADM1, PDE10A, PAK5, NAMPT, CNOT7, ZNF407, RFC3, EPHB1, LINGO3, CHD1, SRRM3, CDK14, AS3MT, TNFRSF13B, COX6C, HHIPL2, SALL3, RAB31, MCC, CDH7, PNPLA8, IL1RAP, TPD52L2, MNX1, ANKRD11, PTX3, NRARP, ACP3, SBDS, FBXW10B, MECOM, GOLGA7, EGR3, SERPINB5, IQUB, CCDC27, ADAM2, LRCH1, NBEA, SLC25A36, ABRA, ZNF678, SLC9A9, ACSF3, MEGF10, CA13, SH2D4B, SLC16A10, RBFOX1, SLC25A15, CDADC1, HMBOX1, BMPER, PURG, RAB12, LRP1B, PRMT8, LPIN2, CLEC3A, UFM1, FSCN1, GLI2, EYS, RIMS2, BFSP2, HTR1E, JAK2, DPY19L1, OBSCN, SLC29A3, PRDM14, GPR17, RGMB, E2F5, DIAPH3, SPRY2, PFAS, KLF12, KCNQ1, KCNK9, TNS3, LRRC56, DSCAM, FARP1, GPR22, GNA11, NFATC1, BRCA2, PCLO, IPO5, PLEKHA5, TSPAN31, MMRN2, CMTR2, ALKAL1, CA8, ORAI2, C7orf33, ZNF804B, UBE2I, OR13A1, PMFBP1, ASCC3, KLHDC4, DNAJB6, LRP6, TCF7L2, RPN1, IRF8, INPP5K, PPP2R2A, TES, CALN1, FBXW4, PDZD2, NDEL1, DCC, TTC34, SMAD2, KLLN, BBX, ADGRV1, FAM53A, LY6E, NPSR1, PPP1R3C, GALNT11, CNTNAP2, DHX8, MDN1, STX8, LHFPL6, MEOX2, TMEM37, CSTF2T, MBOAT4, NLN, SMURF1, AP2A2, SAMD12, IQGAP2, MTERF1, MSMB, CBLB, FGF20, MYH15, ATP9B, PRDM16, LRTM3, ARC, ZNF423, NF2, SLC6A11, MYEOV, ZFHX4, SH3PXD2A, TRMT9B, RMDN1, WWOX, RNF138, TECTB, ICAM4, GALR1, MYO1C, SPSB4, NBPF10, DUSP16, ART4, DSC2, RALYL, MATN2, SPTSSB, DNAI7, GNB1L, DMXL1, TMEM68, PCSK2, GNAI1, TBX18, IRX6, PRDM6, KCTD1, SLC15A5, PRSS35, COL6A5, SLCO6A1, PENK, ADAMTS18, SMIM8, CMAS, SCARA5, PACRG, TAX1BP1, PITPNM3, NDUFS4, KMT2C, COL17A1, PMAIP1, GUCY2C, CCSER1, HTR1F, NIPAL2, GSE1, PRB2, LIPJ, ABCC3, INSIG2, PTK2, PRSS55, TBC1D4, DCAF4L2, NKX2-3, TSPEAR, FCSK, TRPC4, SORCS3, NTN1, PDE3A, ACTRT2, PDZRN3, STUM, SENP6, GML, CLDN23, EPHB6, GRID1, PASD1, PCDH15, PODXL2, ITGA1, GLP2R, PHF20L1, CSGALNACT2, VWC2, NELFB, SLC30A8, NCKAP5, NAALADL2, RSPO2, ZFPM1, GPBP1, DBR1, LONRF1, CCDC68, ZEB2, DLG4, DYRK4, XKR6, NSD2, STK11, DYNLRB2, XRCC2, CCSER2, TMEM26, RXFP2, CD47, CHRD, TENT5A, UCHL3, LRRC20, SAMTOR, DCTN6, SRPRB, LY96, PI15, REEP5, RGS7BP, PLXNA4, KCNJ3, TMEM248, RNF180, GNG4, CYP51A1, EYA1, PARP10, MAST4, TRAF7, SPRYD7, RAP1GAP2, SCEL, CCDC57, RYR1, RAB11FIP3, SLC24A4, ANXA8L1, ANGPT1, C8orf48, ARL4D, FHL5, FBRSL1, PDGFA, TRIM55, TXNL1, NECAB1, QTRT1, ELMO1, SERPINI2, NAT2, BCKDHB, RNF125, PDSS2, EXOSC2, SDHAF3, HECW1, NCOA7, LRRC30, ABLIM1, CD36, SMIM21, TYMP, MC4R, CCDC71L, IDE, FBXO15, IL6ST, ABCA13, ARHGAP22, ABCC9, HSPH1, CREB5, DIS3, EEFSEC, LSP1, DMTF1, IMPDH1, KPNA1, AKAIN1, HTR1B, BRWD1, PLPP1, MEP1B, PM20D2, TSSK1B, LIPE, NEUROD6, OLFM4, FAM25A, WBP4, LRMDA, SPATA16, CASKIN1, ATAD1, SPATA6L, MIER2, SLCO5A1, GPATCH8, NFIC, LRRC70, ZNF488, DRG2, PELO, CD180, VPS37A, STARD13, TRDN, PKHD1L1, PJA2, NLGN1, EZH2, DGKH, SPIRE2, GLUD1, ASGR1, HES7, KBTBD11, KCNQ3, SEPTIN7, MRPS24, WDR88, RAD51B, BLK, EMG1, DNAH9, SLC2A2, MFHAS1, UTP23, NALCN, FGF14, EFNA5, SBNO2, TUBGCP3, OR5H1, RAP2B, MME, SMARCA4, CEP128, CPA6, ATG4B, NT5M, RBBP8, ALOX5, RAB27B, XRN1, CNEP1R1, STC1, LPP, LANCL2, THPO, BTBD6, GAREM1, POLE, NAP1L4, CCDC6, MYOM2, UNC5B, TEAD4, HSD17B2, ALOX15B, SETBP1, KPNA4, ZNF287, SBF1, VPS4B, GPC5, KY, DLGAP2, MPLKIP, ETV1, OSR2, PPP1R1B, SEMA3A, ELP3, TMEM232, PLSCR5, NEDD4L, NKX3-1, ZFR2, PRRC1, ABI3BP, EPS8, LYN, P2RY1, HERPUD1, PTK2B, BCAT1, TBC1D32, C8orf34, LPAR6, TCF25, HSF2, CLSTN2, NEK3, PLCXD2, POTEA, COMMD6, INTS6, PVALEF, AGAP2, TEKT1, CACNA1H, TRPV6, DHX38, ETV4, THSD7A, ZWINT, RTL10, GBE1, KCNU1, TF, ROCK1, ARL5A, TG, NFIB, CNP, ARB2A, MYH10, PDLIM1, NACC2, ELFN1, METTL4, GSTP1, CHST2, ZNF778, FBXL4, PNLIPRP3, ILF3, PCGF6, CFTR, FANCD2OS, FAM170A, CELF5, FRA10AC1, BAIAP3, ABHD16B, RNPS1, SOBP, DISC1, ERAP2, PRR16, GAP43, NUTM2D, WSCD1, TARBP1, HYDIN, ADAM32, PTGR3, USH2A, FILIP1, SLC18A1, TBC1D12, ERC1, NOM1, EOGT, ATP5F1D, OPRK1, TGIF1, FANCA, ZNF148, GYPC, SLC16A12, TMEM108, ARHGEF16, DCP1B, UGGT2, KAT6A, RHPN2, GNA15, OSBPL1A, ROBO1, MKLN1, GFRA1, NRXN3, GPC6, ACTBL2, HELLS, ROBO2, PIK3CB, PANK1, UBAC1, CALB1, SCIN, ATP2C2, GCNT4, CCBE1, EMILIN2, ADAM28, MAP2K2, MANEA, GBF1, TUSC3, B3GALNT1, MCTP1, CLVS1, ITPKB, GSDMC, DCP2, RAMP3, IQCJ, SDC2, ELOVL4, DEFB136, SCIMP, LRRC27, RAB3C, PLCG2, CMC2, BCL2L14, EXD3, C3orf38, AKAP10, GAS7, BUB1B, HNMT, TRAPPC9, MATK, RAB40B, RNGTT, BPNT2, USP6, SLC60A2, SRPK2, GABRD, PSD3, PLPPR3, MSRA, ARFGEF1, IQSEC1, MPDZ, SH2D4A, RNF170, WNT3, SNX13, ORC5, COG6, RNF151, DIMT1, PDE1C, MAGI1, SHTN1, ME1, CLVS2, EP400, LRRCC1, STRAP, GABRR1, DCSTAMP, TNIK, AKT2, SPECC1, NCOA2, PAK2, FNDC3A, LIPN, PLAG1, TRARG1, SOX17, UNC5D, ACMSD, SP4, COL1A2, TMEM273, SMCO2, HASPIN, ZBBX, ECHS1, SLC25A26, KCNT1, MEGF6, KCTD4, CSNK1E, NOTCH1, TMEM72, CDYL2, ZNF554, ZC3HC1, RTKN2, ALDH7A1, RASA1, CFAP221, ALCAM, ZFAND4, TBATA, GNAT3, TMEM65, INPP5E, PCP4, MKNK2, PLN, TUBGCP2, FGFR2, ESCO2, RPS6KA2, HPS6, TAF4B, COA6, LRRN1, SLC25A13, AGTR1, DPYSL4, KHDRBS3, DGKB, CAB39L, SLC25A37, AGMO, FGF19, BMAL2, YWHAG, PDE7A, CHID1, FMNL2, RHOU, ZBTB20, CXCR4, RUNX1T1, CCDC102B, OPN4, AMPH, ZNF800, MAP1LC3B, CCNA1, CPA4, PHF14, DDX43, PHAF1, BCHE, SPICE1, ZNF282, UFL1, C16orf95, LIPA, TMEM140, CALB2, DHX29, BMF, ITGA2B, MAD1L1, MRPL23, GMPS, CHCHD3, ZC3H13, SORCS1, ERAP1, SYT4, RYR2, DRGX, PDIA4, ANK3, TNNT3, DUSP4, FGF12, MYO5B, SEC16A, AGO2, CDC40, RHPN1, ADCY8, NKX2-6, ETV6, TEX47, LCA5, CBFA2T3, ESYT3, ANKRD22, IL6, NEB, AGPAT5, ST8SIA4, PIBF1, COMT, ZNF395, SYT15, COG5, SMARCA2, PGAP3, NXPE3, FOXD1, GRIK2, PYY, ARHGAP44, DSC3, PLBD1, SSR3, ENTPD4, GLI3, MPHOSPH6, RARA, SAMD11, FAM81B, HDDC2, GPR63, CHRNA2, SCML4, AKAP9, GNG7, CDKN2B, SPG7, DSG3, C18orf54, RASGRF2, EPHA6, MAP6D1, ELAC2, SLC43A2, ATRNL1, SLC2A14, DACH1, PCSK1, TMPRSS2, MORN1, CYB5R4, SLC35F3, LOC728392, AKT1, SIAH3, AASS, KCNJ8, PDE4A, KIAA0825, VPS13B, PPDPFL, IFIT3, CTNNA3, SCTR, PCDH9, DNAAF11, ARL14, CNTNAP4, TCEA1, DPP6, BSG, SERTM1, CABP2, MTR, CNBD1, SLC7A14, GATA6, DLG1, RAB40C, STAMBPL1, BTAF1, PARP15, SEMA3E, CDH19, EFNB3, LAMC3, PPFIBP1, SLC25A46, FMC1-LUC7L2, WNK1, GNRH1, VGLL4, RCL1, DLL1, GADD45B, TSC22D1, LRIG1, PIK3R1, FSBP, DTYMK, NKAIN3, GAN, RNLS, FAM135B, GLCCI1, BOC, DCBLD2, SPAM1, SNX10, MIB1, NUP210, ERCC3, GINS4, NT5C2, CUL1, ZBTB7C, EPB41L4A, FABP12, SEMA5B, MOB3A, TNFAIP8, GTF2F2, NUTM2A, STH, TGS1, NTHL1, DOK6, LAMA5, MTF2, DSG2, PTPRD, MARCHF9, MAP3K19, RBP3, SEMA6A, GABARAPL1, POM121L12, CTC1, GNAO1, SPMIP7, SEMA3D, NXPH2, PARP8, LIG4, ITPR2, LGI1, PCMTD1, ZMAT4, FOXO1, NDUFS7, SMAD4, VGLL2, ZBTB42, POP1, FRMD4B, MOV10L1, SLC12A8, CDH23, SLC14A1, ARHGAP15, HEY2, PHLPP1, KALRN, KRTAP5-2, VGLL3, ASAP1, KIF2A, DEF8, RGS22, KLRD1, ZNF18, UBR5, IFIT2, PDPK1, IL12A, SUN1, CTIF, ATCAY, WNT16, CACNA1B, CHRAC1, SNAPC4, PNPLA7, MRPL4, LIPH, DSEL, NUDT12, HNF4G, LIPF, GUCY2D, STAM2, MIEN1, FNDC3B, PAPSS2, TCIM, ACTR3B, PBK, MAP3K7, METTL21C, PREP, RIOK2, NRCAM, CRAMP1, TFEC, CNBP, PRDM7, PPP3CC, KCNQ5, MYO7B, BCL2, PPP1R9A, CABCOCO1, C3orf70, LAMA3, GPR85, PIAS4, TSNARE1, HS6ST3, BRD3, MARVELD3, KLF5, WNT9B, RFPL4B, NLRP1, PHKB, ABCC4, IRAG2, CRISPLD1, STK32C, FAM20C, PHIP, GJD3, CNFN, KL, ZNF786, TMEM229A, QTMAN, MYC, DNASE1L2, EXOC6, DDC, CADM2, ZNF703, C1orf174, ERICH1, PAM, LRP3, SNTB1, INTS10, LDB3, PIK3C3, SLC38A10, TMEM102, PTPRO, TAF1A, TMEM64, TTYH3, EBF2, IRAK1BP1, RNF216, HTR1A, GPR149, GYG1, SOHLH1, ZGPAT, MAPT, CGA, PPM1L, LYST, CTDP1, TRPS1, TBX1, RAD21, MIDN, EHHADH, NMRK2, MCCC1, LSAMP, RAP2A, WAPL, TOP2A, CSMD3, RAD18, DAGLB, COMTD1, DAPK1, PAEP, NETO1, ECT2, NKD2, ZNF92, RIPK2, TLE2, STXBP5L, ZDHHC7, IRAK2, DNAH11, PLEC, MACIR, GABRR3, CDK13, DIPK2A, GALNT2, TACC1, ADAM7, AFDN, SLA, NXN, TIMM22, KYNU, SNTG1, ARHGAP39, DPYS, CC2D2B, NUDT14, METTL24, ARSA, SOX5, APC, ARHGEF10, BBS9, GOT1, NDUFA5, FZD2, GLIS3, SPMAP2, SEC22A, NMT1, AIPL1, LY6H
